Source: Rummagene, which extracts columns of genes from supplementary tables. Genes are given as human symbols even where the study used another organism, and not in the table's order.

Genes (7): CTNND2, DLC1, EIF4E3, ENOX1, PLXNC1, RAB3C, SLC9A9
Column: 12864_2017_Article_4219.nxml--Gene
Caption: In the GWAS in MDC-CC 659,**2**  Fifteen selected SNPs in relation to hs-GH in GWAS-approach in MDC-CC–CTNND2PLXNC1RAB3CDLC1ENOX1SLC9A9EIF4E3

Paper: PMC5655832
